Paper: PMC11512102 (part 1 of 5)
Gene lists read by software from the paper's tables and supplementary files (Rummagene). Names were converted to human gene symbols, whatever the organism studied; row order is not kept.

Column: dmm-17-052000-TableS1.xlsx-v7-static-Human_Gene_Symbol
Genes (1992): TXNDC8 PLS3 CFAP298 TCP1 SUSD2 CCDC78 CKAP5 TCHP CNGA3 OSBPL6 YAP1 INHA SEPTIN2 MROH2B BBS9 NUP205 RPS12 CEP128 CATIP UGP2 TBX1 HSP90AA1 IFT22 BIRC5 NDUFS1 RIPOR2 CNOT3 PYCR2 EFCAB10 RAB11A PKM DZIP1 SLC26A6 LRRC45 PRKAR2A KIF13B DYNLL1 GNAI3 MPC2 HAUS8 TMX2 EIF4A1 VANGL2 CSNK1G1 SPTAN1 RANGAP1 RAB15 AKAP9 GSN C7orf57 CNRIP1 TMEM107 MTOR YWHAQ PDZD7 UGDH EXOC6 CIBAR2 LRWD1 EPB41L3 FKBP1A VPS45 WASF3 CCDC33 WDR35 PRDX1 CFAP157 TTF2 DNAH3 TUBA3D TPP2 DCTN3 ADAMTS20 KATNAL1 KIFAP3 CCT8 CNGB3 SEC63 EIF3B SCRN3 SFI1 ATMIN ANKS6 RPL35 CFL1 TUBE1 CIBAR1 HAVCR1 ENKUR PCDHB15 NUMB CABS1 HMGB2 CYRIB PIAS2 GFY KTN1 PROSER3 CAPZA1 OPN4 ERBIN KCTD10 B9D2 OSBPL1A GPX4 C16orf46 PTGS2 BAG6 RPL27 DPCD DNAAF11 TUBA3E NAPEPLD NTPCR ECHS1 MIB1 SLC47A2 CEP83 FAM81A SLC39A10 PRDX5 PRKAR1A TUB CLASP1 CAT OCRL EFCAB12 IMMT PLEKHB1 HSPA4 FKBP8 TEKT4 HHIP CIP2A ZC2HC1C EEF1B2 ACACA IFT27 PRDX4 LRRC71 STK38L SLK RAB21 CCDC50 RP2 ABLIM3 ASNS GUCA1C MAPRE3 HSD17B12 PARD6A WBP2NL TRPV4 SPEF1 FSCB GCDH GOLGA3 ANPEP SPTLC1 DNAJB13 CCDC66 CEP95 GLIS3 TCTN3 KIAA1549 CAV1 KIF23 RRAGD AMT CATSPER1 CYLD RO60 ARHGAP18 PPM1L ABHD2 ROPN1B TMEM70 IFT70A CIAPIN1 CEP120 ADAMTS9 ATOH1 PGK2 CEP131 ANP32E SAG G6PD KIF5A PTP4A1 GABARAP ALPK1 HK1 TUBA4A LZIC TSSK1B NUTF2 ACTB CYS1 ADCY10 ORC2 OPN3 CCNA1 PACSIN1 CAB39 CATSPERG SIAH2 TCTN2 NSFL1C SORBS3 CDV3 PRNP ACADM SUCLG1 LRRC51 PSMC2 PPM1E TP73 SEC22B PRICKLE1 CSTF3 PSKH1 AP3M2 CAD TKT ANXA6 CENPF TGFBR1 WDR38 GRK1 MAP6 FAM114A2 TACR3 SMO CCDC181 HERC2 NUDCD3 PLIN3 SNRNP200 TEKT1 CHMP4B ZNRD2 MYO5B GCN1 AP1M2 RILP TOGARAM2 TUBD1 DUSP14 ATP6V1A TTBK2 NAPG OGG1 KIF2A TUBB4B CCDC47 GLOD4 ERICH5 CDH23 SEC61A2 CTXN1 EFHB ODF2L MITD1 ABRAXAS2 MARK4 RAB7A FOXA2 LSM2 TMEM138 SPATA17 GUCY2D DRG2 FIGNL1 ENTR1 RFX3 FYN ANK3 NEK2 SAXO6 ARHGAP36 PIK3AP1 PSEN1 TACC2 CLGN NPHP1 PDAP1 ALDOC MAS1 HNF1A CSTB PQBP1 TP53BP1 CEP20 PRPH2 CRYAB B9D1 ANKS3 INVS ATP6V1B1 C11orf16 CFAP77 PEF1 FKBP5 DNM2 CCDC39 LRRC23 CDKN1A TTC8 HAUS7 KPNB1 DNAH17 MYO6 FEZ1 ODAD3 DYNC2I1 SLIRP SLC2A13 BARD1 RPL18 USP8 LANCL2 CUL2 ARMC2 ZIC2 AHI1 BLNK SLC9C1 PKIG TMEM67 PKHD1 UQCRFS1 TRAPPC3 LRRK1 NDUFA10 GRK7 TPPP3 KRI1 UQCRC2 SELENOT APMAP NDRG1 ARF6 XPO7 TUBGCP2 CRHR2 DDX5 PNPLA4 GAPDH DCDC2 VPS37C ATG14 RABL6 HSPBP1 SF3B2 TTC6 SNX17 WDR6 DSG2 ISLR PTCH1 CETN2 TBC1D31 SHANK2 CCDC40 LZTFL1 CRNKL1 POMGNT1 PHTF1 YWHAE TBCCD1 SSTR3 CEP152 LASP1 FOCAD MOGS ANKRD26 TRANK1 AKAP14 CLTC PFKP CCT7 CDK5RAP2 FNBP1L AK1 CEP104 PRKACG SHROOM3 PNKP OR51M1 PIK3C2A DAAM1 WBP2 IFT56 CD81 ARHGAP35 SEC23B SLC75A1 H2BC15 MED29 ATP8A2 TEX9 PRKAB2 MKKS WDR47 GBF1 GUCY1A2 TTC23 DDAH1 GPR20 SPAG6 AK8 CPD CCR6 ANXA11 MYRIP SPATA7 RFX4 GMNC SLC9B2 CIMAP3 TTC21A LRRC72 NEDD1 ARHGEF18 TPT1 DNALI1 CPLANE1 TAPT1 JHY STK36 NPM1 KIF14 CCDC63 AP2B1 CDC14B CELSR2 USH2A TMEM218 IDI1 USH1G TMEM216 FSIP1 RAD23A TSC2 SUFU NIN CLEC7A TAFAZZIN EXOC4 MCRS1 ARR3 RTN4 SNX10 PIGK RGS22 ALDH18A1 POC1B PPP2R1B ACTL7A AMBRA1 ATG16L1 ATP8A1 ENKD1 PIN1 RAB28 STK10 GOLGA5 MIPEP STRC GLUL PCNT TCTN1 CEMIP2 PHC1 MAP9 KIF6 MYO1C CIB2 CALR NACA PACSIN2 HAUS5 ETFA NAXE NUP214 STPG2 SPA17 RFX2 PSEN2 LRRC43 WWTR1 PRKCB ANLN ATP6V1C1 RPS7 ACTN1 KIF3C MAP7D1 CCP110 IFT81 RAPSN PKHD1L1 PSMA6 RRP12 SENP3 ABLIM1 DLG5 CCDC88A VWA3B NHERF1 GNGT1 DRC3 SAXO1 GOLGA2 FBXW9 IFTAP DNAH12 PLPP3 RNF38 CFAP74 PDE6G NCLN LDHB FBF1 MTHFD1 TUBG1 PSMD3 ATP5F1A PIK3C3 MX1 STIP1 SDCCAG8 MOK YTHDF3 RRP7A EEF1D PSMA7 CETN3 MAN1C1 DNAH2 STK39 ZSCAN18 RILPL2 TRAPPC9 HNF1B RAB27A GSTO1 SYNE2 GNB1 NOTO SLC12A8 ADCY6 GORAB ENO2 TMT1A EGFR KIF27 P2RY14 CSNK2A1 ASPH TUBGCP4 FBXL13 RPL12 CALCR PSRC1 SMAD3 CAMK2D FLCN DRG1 TPM3 TULP3 GSTA2 ATXN10 UBE2B TTLL11 SPAG1 CCSAP ALS2 IFT25 COPS8 USP9X TBC1D32 ATG7 CCDC15 RSPH9 SLC4A1 NOAZFP CIMIP2C PGAM4 CFAP418 CFAP300 GNAT1 FSD1L EEF2 HAUS4 EIF3L PHGDH CDC5L CEP70 DNAL1 EHD1 SNTN DNAJA4 ALDH1A1 HKDC1 TMEM177 EVC WDR54 NUP62 TUBA1C PA2G4 SASS6 LIMK2 PSMC5 TULP2 ZC2HC1A SEPTIN4 CDHR1 CTTN TSPEAR GLIPR2 NEK8 CC2D2A DPH2 PDE4C TUBB RCSD1 ST6GAL1 LRRC49 CDK11A FLNA MORN5 RSPH3 TOX3 CSTPP1 RRH MAPKAPK5 SPATA18 STUB1 SPAG16 NME7 CCDC74B ARHGAP1 PRKN FAM81B SSX2IP NUDT21 SLC17A8 EEF1G HGS SHH STRADB TOM1L2 UBXN10 UBR4 PSMD11 NUF2 SPATA4 DHX36 IMPDH2 PSMD1 WDR5B FOXP1 MACROH2A1 CEP135 IFT140 PRPF31 MT3 ANO1 DDX21 ZMYND12 SCNN1A POLR3B ACE2 EDC4 DDX6 ABHD6 CARS1 OSBPL3 UMOD RGS9 PAM RUSF1 NUP85 DNAI4 SNX9 IQCH DYNLT1 PRKAR2B U2SURP FAIM TSNAXIP1 FMO5 DHX9 TEX26 RAB10 CEP68 CFAP210 RYR3 NUP35 SEPTIN11 WHRN CFAP90 STK3 NME3 LMAN1 RHO DNAAF8 CKAP2L CFAP43 CRMP1 NUBP1 CABYR RSPH1 ERICH3 GLI1 SLC9B1 UBE4B TPI1 KCNH1 EHD3 ONECUT1 ERGIC1 NEK11 ADPGK MAP1LC3A CCDC112 CCDC18 SPAG4 CCDC14 ADGRV1 IFT54 CCNQ GSTA1 OSCP1 DSC2 TGFBR2 TUBB2B CATSPER3 DNAH10 USP14 CFAP46 NUDC ADCY5 CCDC183 CFAP299 GOSR2 PPP4C RBM3 HYAL3 DNAH6 SLC2A2 CBX5 DNAL4 IQUB TTLL4 NEK3 INPP5B HSPD1 RFC4 DDX3X PTPN11 CEP350 GIT1 PRSS16 CSNK2A2 COPB2 BAG4 SGPL1 IFIT1 CCNO ULK4 APOO RBM20 CATSPER4 RNF34 CRB3 TEKT2 CEP78 RAB8A EFHC1 C1orf53 TEKT5 PIK3CG RITA1 CEP192 XPO1 EIF4G1 ZMYND10 RAB35 CEP162 GOLGB1 TTLL5 GNB5 B4GALT1 HNRNPLL AJAP1 PARG TBCC RSPH10B TTLL8 H2BC5 IGF1 PRPF38A RRM1 CROCC CFAP36 DIAPH1 CFAP263 CFAP20 PARP2 HADH CEP126 MYEF2 CNTRL DYDC1 NME8 TRIP11 FHDC1 TOM1 TULP1 DCLK1 ODF1 CSPP1 HSPA9 DNAAF6 LRRC40 PPP1R2 DNAH7 MMAB MAPRE1 SLC25A3 SCLT1 NFE2L2 ARPP19 DVL3 AURKA SPICE1 ACAT1 IQCB1 TCP11 CPLANE2 TULP4 LRRC8B RAN DNAI1 YWHAZ BPIFA1 CFAP47 PDHB TSC22D4 SLC12A2 ALCAM RGS9BP TGFB1 MZT2A DNHD1 TACC1 COMTD1 SAV1 CTSZ MAP1B DRC4 KLC3 PKD1 AGBL4 LRRC59 PGK1 HYLS1 HSD11B1 ARMC3 LAMB1 CRIP1 PRPF8 G3BP1 ACTC1 BBS5 IFT88 BBS7 LRP2 MAPRE2 CFAP161 NASP KCNQ1 DVL1 RPL9 NUP107 SLC44A1 CFAP97 VIM PSMD2 RPL4 ANKRD42 PPP2R1A DNAAF1 CEP76 DDX1 KCNJ13 RIBC2 DYNC1I2 YPEL1 TUBGCP5 ONECUT2 EIF2S1 SMAD2 MAP1LC3B KDM3A DNAAF3 ARL6 EFCAB7 TEKT3 HAUS2 DNAI3 KIF11 SRGAP3 XPNPEP3 RALGAPA1 RNF26 MYO5A ANXA5 TUBGCP3 TXNDC15 EPS15L1 ARL3 FLII EZH2 TTLL3 PRIM2 PPARA ANXA4 BTF3 ACTR10 ARPC3 PIBF1 SALL1 RAB3IL1 DIO1 GNAQ CEP295NL VCL TTLL1 OFD1 RRAS SLC4A8 NT5C2 MAPK3 ETFB AGTPBP1 H2BC10 CCDC170 POLA2 PAQR3 VCP DZANK1 E2F4 DARS1 USP39 LIN54 EIF2S2 EEF1A1 CNGB1 GLT8D1 PCDH15 SCCPDH RPS19 STIL DYDC2 CBL LRRC34 SUGP2 KLHDC9 LCA5 HSD17B4 ABCA4 LRP3 CSNK2B GPR22 SLC22A4 PTK2 VPS35 EIF2D PODXL LCP1 RAB17 MTTP ARHGAP5 CCDC77 CABCOCO1 JAZF1 MORN2 PKP3 SLF1 MXI1 GUCA1A PABPC1 VMO1 KCNAB2 ZAP70 PTPRQ TMEM141 FBXO15 GPR173 TRRAP OPN1LW PPIA NOTCH4 RANBP1 SSNA1 STX3 TMC5 TSPAN8 CCHCR1 TUBB3 TRIM3 GSTM3 PDC DYNC2I2 DRD5 WRAP53 EIF4H PPID PPP1CB RER1 ZNF474 ATG5 MCM2 CISD3 CAPS2 RRAD SH3GL1 DRC2 CRK TUSC3 CDC20 CBY1 CFAP91 RFX7 SCAPER RPLP2 NUP37 ADCY3 LCLAT1 LDHC CCT2 KIAA0586 PABPC1L HAUS1 CDC27 TMEM17 LPP CFAP92 DCXR CD9 AK5 TPD52 UBA52 OXCT2 ALMS1 AIPL1 TSFM ARL2 CDKN2B LMO1 CTNNAL1 CBS DNAAF2 SRI NEK9 VDAC3 EVI5L HYDIN CASK CSNK1D CFAP251 CEP250 TUBA1B IPO7 CFAP45 BBIP1 LRGUK GUK1 PSME1 CLPX TXNDC9 CACNA1F ATP6V0D2 PAQR5 CCDC74A CACNA1C LGALS3 SPEF2 P4HA1 NUDT16L1 GRK2 DSTN CRABP1 ENDOU XIAP CFAP410 CNN3 RPGRIP1 AK2 PKD1L1 CFAP61 NPY5R RABL2B PCM1 DLD CCT4 ANAPC2 POC5 PDE4B MAP2 PROM2 PRKAR1B CTDSP1 PPP1R16A WDR1 PTPRK TUBA1A LCAT FAM161A SLC25A31 CNGA1 PPP2R3C YIF1B NUP98 ARL13B EPB41 RAB1B GUCA1B ASRGL1 PLK1 SPATC1 PAXIP1 LUZP1 HDAC6 CATSPERD IFT122 ACTR2 RUVBL1 ELAPOR1 TMEM43 EIF4B WDR3 EXTL2 GLI3 PRR29 GPBAR1 WDR90 FTSJ3 MAPK15 ABCA13 KIAA1217 CAPG KCNH3 CFAP53 PIERCE1 CRX PAK2 SRA1 BEST2 MCM8 SAXO4 CD99L2 POC1A EVI2A AGR3 HACD3 ADCK5 DNAAF19 TUBB4A ASPM SLC25A10 ABCG2 PPIL6 QDPR ACLY IRS1 ECRG4 SKA2 FOXJ1 PROM1 TXNL1 KARS1 CRYM CYP51A1 DPY30 CNP PDE6A SEPTIN7 NPY2R ARL2BP RPGRIP1L EBNA1BP2 RTTN KISS1R DMAC2L DYNLRB1 TMEM80 DYNLT2B KRT13 ANXA7 EXOC5 SNAP29 AKAP3 NGFR KIF17 CNOT1 PLSCR1 CHD4 KNCN PRMT5 CNOT9 ANXA3 PACRG NME1 CTNNB1 VPS37B HIF1A BBS2 CDK10 SQSTM1 RAB34 MCHR1 RBX1 TSC1 GNAT2 DRD2 PRICKLE2 BBS10 HADHA DNM1L ATG12 NCK2 DCTN2 UBQLN1 NDE1 TTLL6 ABITRAM CEP290 CD36 ARF4 DRC7 XPO5 HTR1B CHD6 TACR1 AGBL5 DRC11 NRBP1 RABGAP1L DNMBP TRIT1 BKGD RACGAP1 HOATZ GAS2L2 DLEC1 SARS1 H2BC4 STOML2 KIF5C PRKACB HSPA4L MKS1 CIMAP1B OPN5 GSK3B NUCLEOLIN ADSS2 CLIC6 C2CD3 QRFPR HSP90AB1 TTC12 PALLD MCAM DNAAF4 EPS8L2 TTC29 GPR88 LPAR3 SYNCRIP PPP6R3 WDR62 SERBP1 ODAD2 TF DIXDC1 SIRT2 SKA3 CEP72 SKA1 CDS1 LRRK2 FAHD1 CFAP276 CAPS PKD2L1 OPN1MW PPP2CA DMD INPP5E RAB36 ISYNA1 GALNT11 RILPL1 NEK10 IFT38 CAMK2A POR COQ10A TBCE SUB1 EML1 P4HB GARS1 HAUS6 EVC2 IFT70B TBX3 PLA2G3 ACADSB MLF1 MYCBP2 AVIL TIGAR APOBEC4 DNAH9 CILK1 WDPCP RBKS SPART ATF3 GPSM2 NT5C3A CDKN1B CLBA1 KIAA0319 CDC42 LMNB1 RAPGEF3 SRSF7 TRIM32 DBT LRRC20 MYCBPAP NUP93 MNS1 PIH1D2 CPAP SMPD2 C22orf23 SNCG LCP2 SUMF2 IFT52 PTGES3 FASN MAD2L1 CEP89 CHPT1 CNTROB AK7 CLXN EIF5A FLACC1 TAS2R46 AXL EMC3 PPP1CA ADAM17 CFAP70 LAP3 GLG1 LSM5 MYB DYNC2H1 VAPB CALML4 STK33 KDM1A BBS4 ANXA1 DYNC1LI2 USP19 CDH16 ATP2A2 CFAP73 RIBC1 MLEC HSPA1L VHL WDR19 OPN1MW2 C6orf118 MACIR LYZ PPP1CC SPAG17 AKAP4 NPHP3 NEK4 GNAI2 ORC1 UNC119B UNC119 GPR157 CSE1L DYNLRB2 CFAP44 GMPPB NME5 RPL10A DPYSL2 RARS1 TMEM231 KIF19 DYRK2 TTC17 CRYL1 GPC1 HIPK1 PSMC1 DNAAF10 MAK APP PRPF6 USP21 CDC20B TTK COMT MAPKAP1 SKP1 STX8 CCDC180 GPR161 CEP63 GNAL EZR RSPH10B2 PAX8 MACF1 NEK1 C21orf58 PARD3 USH1C RTCB GUCA2B TPPP2 ATG3 ACOT9 MYO15A DZIP1L IFT46 ENPP5 PCARE RGS3 CFAP65 RP1L1 DRC8 ROM1 MYO3B TARS1 PYCR3 ROPN1 TUBB2A DRC12 LRRC46 RPS9 GLRX3 CDK1 VWA5A NDC80 CEP57 ANO2 ROPN1L MT-ND4L HTR6 ULK3 TMEM232 GUCY2F KATNAL2 RAPGEF2 CEP170 ZNF423 BBOF1 MAP4 PRPH PAFAH1B1 NUBP2 HAUS3 CORO1B SRRT WDR11 DNAH14 MYH9 BPHL ELP4 MS4A5 CEP55 QRSL1 CERKL SCYL1 NEDD9 MPHOSPH9 MECR CAPZB SNTB2 COG4 MAP1S PTPN13 LYZL4 CHP1 TOPORS FSIP2 CDK20 PRDX3 RAB3IP CKAP2 ADGB ATP6V0D1 GNB1L PIGS MDH1B PARVA ZFP36L1 ATR USP33 CTNNA1 OPRL1 EFHC2 MAL UBR5 PLCE1 CHCHD2 IST1 AKNA FSTL1 KIF3B TRIM59 CFAP69 CCT5 EPS15 IQCE PHLPP2 PLK4 CIMIP1 PLCH1 CST11 HSPA8 YWHAG TRAPPC10 KIZ ARMC9 EIPR1 CCDC61 DYNLL2 TSG101 ODAD4 TAF15 ODAD1 AGBL2 PFN1 HNRNPK ATP2A3 TAS2R43 TAGLN2 NEURL1 ENAH CETN1 LRRC8E TTLL7 RUVBL2 NPHP4 CFAP96 TTLL9 RPL7 ATP6V1D CEP97 KCNRG CEP19 ELOVL4 STK11 WASF1 WDR44 MAGI2 LAMA5 IQCK CLDN2 LRBA PSMD5 ODF2 CFAP58 RETREG1 FAM229B RPGR HPD PPP4R4 ECPAS PGD RABL2A SEPTIN12 AKAP7 DRD1 PDLIM5 OSR1 HAP1 ERP44 RPL21 RAB18 MERTK ADAMTS16 PAICS GSK3A MEIG1 TCEA2 TOGARAM1 FAAH PRKAG2 NRDC HARS1 PIP DHX40 ASAP1 WDR31 IFT43 TAS2R4 PTK7 CIMAP1A BAG3 ZNF365 CATSPER2 TMED7 KLC1 PRICKLE3 CCDC68 MCM4 EXOC3 PTGS1 MARCHF7 GSTP1 NR1D1 JPT2 RP1 CALU CIMIP6 CLCN4 CP GLIS2 CCDC89 WNK1 PTGR2 CYFIP2 CCDC60 MYH10 CDKL5 RAD23B TTC21B TENT5C CEP43 CHD5 GPI DAW1 TBC1D7 SLC2A1 CFAP95 IFT20 DYNC1H1 EFTUD2 CATSPERB DYNC2LI1 GGT7 DNAJC12 IFT57 CCT3 CYP2F1 CTNND1 NUDCD1 MAPK1 IPO5 SPATA6 KIF7 GART DCTN1 LIMA1 KATNIP IFT80 ELMOD3 PHYHD1 TPRA1 PPP1R9A DNAH1 IGBP1 DEFB1 DHRS3 CDC73 DDX59 PPP1R36 TCF4 ATAT1 CNOT10 PIK3R4 FAM216B EIF2A GDF5 GPSM1 ATP2B4 CFAP206 TBC1D30 SYNE1 ARFGEF1 SORD TSGA10 RPSA PPP1R14C VPS4A PTCHD3 CPNE3 RAB23 SPACA9 HSPA1B DRC9 GALR2 KCTD17 MYCBP NEDD4L CD82 GNAT3 RCAN2 MAP1A CHD7 OGDH FSD1 DNAI2 FGFR3 GPR83 CFAP126 DHX30 PLCB4 POMK PKD2 ARIH1 KIF9 ATP4A GDI2 FAM149B1 GRXCR1 SAXO2 GMPR FANK1 SPAST SEC23IP WRAP73 DNAH5 DNAJB6 ANKMY2 PDIA3 SPTBN5 TACR2 BBS1 KCNJ10 PCDHGA6 SELENBP1 STOX1 MCIDAS SREBF1 RABEP2 RAB11B HSPB1 UBA6 PPP2CB HUWE1 DISC1 ELMOD2 TUBB6 PPEF2 KIF22 PSPH PHB1 THOP1 SEC24B CCDC146 SH3GLB1 UBC SMC3 CFAP52 HSPA1A MAP2K1 CFB UBA1 RAB11FIP3 DYNLT4 KIAA0753 CATSPERE GET1 GET3 STAT3 MYOC SPATA13 CFAP184 CFAP99 ZBBX SPMIP6 PRAF2 CSNK1E RSPH6A DNAH8 CES1 HSPA2 HSPA5 KPNA2 PEX6 GNAS CD55 ADH5 NBEA OPN1SW WDR5 WNK4 NUAK1 CFAP119 USP36 ACTR3 DAB2IP ARFGEF2 STOML3 KIF3A DNAI7 MTCL1 RACK1 CAPN2 DCTN4 MST1 KCNF1 CFAP100 MMP21 PCGF5 FXYD5 EFCAB6 SF3A1 SEPTIN9 CD151 AQP5 SLCO4C1 KIF1B BRCA1 NCALD IDH1 TNPO1 CCT6A CUL7 CEP41 PRKACA MINDY4 CEP164 RIIAD1 CCDC13 GLB1L2 HABP2 PDE1C CFAP221 MOS DNAH11 RAB11FIP4 EPHX1 CFAP57 LRRC18 MAPT RAB29 PAWR PFKM ACTR1B SEC23A CCDC34 IGF1R GRK4 DRC10 IFT172 OR2Z1 TM9SF3 PBK KIFC1 GPD2 CDHR3 KCNJ16 EPB41L2 TPGS1 CFAP54 CLRN1 BLOC1S6 ADAMTS8 PDE6B HSPH1 TESK1 MID1 HSP90B1 N4BP1 BBS12 MRPL4 KCNMB2 CLIP1 PPP5C FUZ H2AC18 CUL1 GNA11 TMEM237 LRRC56 LRRC73 SURF4 TRAF5 JADE1 CDC14A ACTN4 CCDC22 LRP2BP CSNK1A1 SLC26A3 GLI2 CCDC172 EXOC6B AWAT1 USP2 CCDC81 CCDC28B DNAJA1 AKT1 NINL RSPH14 CCDC17 ABCE1 KIT MORN3 KIF24 PTGER4 CNGA2 NRXN1 DYNC1LI1 SEPTIN6 MED31 NOTCH1 MYO7A CYP4B1 ARIH2 PDE6D PSMB5 SLC27A2 NEURL4 MYG1 GALR3 SGPP1 NR1H4 ACTR1A DRC1 RGS14 SNAP25 CCDC191 EIF5B KIF5B CLTB FOXN4 AFG3L2 HTT IFIT3 ABCC4 CYB5D1 CELSR3 PPP1R7 RPS13 PTPDC1 RSPH4A INTU PRCD PFN2 IDE RIPK1 RPS14 BLOC1S2 DRC5 IFT74 TUBGCP6 PPP1R42 WDR48 CATSPERZ DYRK3 DNAAF5 CNGA4 CAPSL PEBP1 PTPN23

Column: dmm-17-052000-TableS1.xlsx-v7-static-HUGO_Gene_ID
Genes (1991): SELENOT SEC61A2 TXNDC8 RYR3 UBQLN1 CLIP1 CAB39 KCNRG DRC12 DSTN HSPA8 PKP3 GLOD4 ATMIN STX3 IFT25 PAX8 OGDH CSNK2B NAPG AK7 CABCOCO1 DCTN3 CCDC78 DNAH14 ARHGAP1 TUBGCP5 SPATA6 CEP192 NUAK1 ATOH1 UQCRC2 NUDT21 ANXA6 ARPP19 CFAP95 MAL AGBL5 UMOD SKA1 SF3B2 ADAM17 BBS5 CFAP298 MYO3B BAG4 IGF1R PRKN ADCY6 HSPA1A MAP6 CROCC TTBK2 PPIA SNTN PRPH2 PPP4R4 CCSAP PPP1R7 PLS3 DYNLL1 CEP20 DVL1 MMP21 RRH DHRS3 CFAP96 ADGB TRIT1 ADCK5 OCRL FLII CALR DNAJA4 CDK11A OPN1MW2 C11orf16 AGTPBP1 DNAAF2 VWA5A RIIAD1 ARHGAP35 TEX9 CFAP221 HKDC1 CEP164 MAP1A CYS1 CEP350 SAXO1 ZIC2 APOO CPNE3 ATP6V0D2 EVI2A LMNB1 BLOC1S6 TCF4 DHX9 GUCA1A PKD2 DYDC1 KIF5A CLEC7A NPM1 TMEM141 CSNK2A2 CNGB3 ERP44 CYLD NDE1 USP14 CEP131 FLNA PRMT5 CLTC NUP62 LZTFL1 SRSF7 CYP4B1 CCDC88A TUBA1A CP CFB CSTB FOXJ1 WDR5B LCLAT1 ACTR1A HAUS5 IFT140 PIGS TUBGCP3 ODF2 P4HA1 EHD1 DAW1 CEP170 NRBP1 CDC14B CDKN2B GPR88 FKBP1A RABL6 PACSIN2 CDC73 TAGLN2 FYN EFCAB12 CCDC18 ANPEP CCDC39 NASP MCM8 POLR3B ARPC3 RAPGEF2 SASS6 STK10 U2SURP NEK11 GLI2 MED31 RER1 CRK PRKACA IFTAP ASRGL1 TUBA1B GNAI3 TTC8 TTC29 HNF1B SMO SLF1 LDHB NPY2R PSMD1 USP9X MERTK SLC27A2 MNS1 SPEF1 FSD1L MCAM CLASP1 PYCR2 TTC12 NUP107 FAM81B PIK3R4 TMEM218 CRNKL1 SLC4A8 RANBP1 IFT43 POC5 CDC5L BPHL SLC47A2 MST1 CPLANE1 ZNF474 FGFR3 DPYSL2 SEPTIN12 TUSC3 SFI1 CNOT1 NUBP2 XPO5 KIF22 SKP1 MITD1 ATAT1 NUP37 KIF7 ENDOU DNAH5 EXTL2 FTSJ3 GNAT1 ERICH3 C22orf23 IFT81 CFAP91 IQUB STK33 ATP5F1A BBOF1 DNAJA1 RP1L1 LRBA DYNC2H1 NUDT16L1 CAMK2D CFAP418 WDR31 EVC PEF1 WDR48 PPP1R9A PKIG IST1 CAPZB NTPCR OPN5 WRAP73 TACR1 KPNA2 PLIN3 NEK9 KIF23 SPEF2 HSPA5 NEDD4L CHD4 HSP90AB1 DYNC2LI1 TSPAN8 SKA2 NSFL1C MCRS1 CYP51A1 TPT1 CATSPERB WASF3 GLIS2 EIF4B RAB35 CD36 TPM3 TSC2 CDC20B FSCB IFT20 DYNC2I2 HK1 CLTB GNAT3 GLT8D1 LRRC49 HTT PPP4C ATP6V0D1 PRKACB PRNP ADCY5 STK36 CCDC40 CCDC172 GNAS SPTAN1 COMTD1 IFIT3 DYNLT4 COG4 AMT MED29 IFT70A TARS1 TMEM138 UBA1 IFT38 IFT27 TMT1A CFAP184 PGAM4 C21orf58 PLCH1 PPP1CA GNGT1 SCYL1 DRC10 MYO5B EEF1D TULP2 DSC2 GLI1 CIMAP1A RAB3IP PHC1 ARHGAP18 CCDC47 KLC3 PTK2 SNX17 VCP MYO5A DYNC2I1 FSIP2 BBS4 SURF4 PDE6D DCLK1 IQCH MAPKAP1 PRPH SPATA4 PDIA3 PTCHD3 RSPH14 CCT6A CFAP69 GALR3 ATP6V1D TUBGCP4 EIF5A HPD CACNA1F MOGS CFAP74 STOML3 AP1M2 RO60 DNM1L UGP2 AKAP14 ALCAM PTGR2 MYEF2 ACTN4 DYNC1I2 SMPD2 B4GALT1 EFHB P2RY14 SLC25A3 EEF1A1 PTGS2 EPHX1 PACRG CNN3 ABHD6 PAQR5 KCNH1 FKBP5 EVC2 PRKACG MYG1 PARG PPP1CB IDH1 PIN1 SLC25A10 OR2Z1 ALPK1 ARR3 CKAP2L GUK1 WDR90 DCTN4 CNOT9 ERGIC1 DPY30 SNTB2 ATG3 NEK2 DBT USP19 GNAQ DARS1 ATXN10 ACTR10 ARFGEF1 PAQR3 NEDD9 CETN3 PKD1L1 NDRG1 CEP162 CFAP157 MAPRE1 LANCL2 RAD23B CCDC170 TESK1 CALML4 CFAP210 EIF3B AP3M2 MYO6 MAP1LC3B ATP2A3 RIPOR2 AURKA SLC17A8 GUCA2B CALCR SAG MT-ND4L MYCBPAP NACA ACTR2 MCM2 CCDC22 PLK4 PIK3C3 DYDC2 DDX3X IFT22 CCNA1 CHPT1 ECHS1 PDE6A CNOT3 CD151 CARS1 CEP41 CIMAP1B KRT13 CRYM EXOC3 KIT ARIH2 RRAGD WDR11 TTLL7 RPL21 CEP68 CEP70 ISLR EIF3L EIPR1 CFAP52 BARD1 OSBPL6 ASPM ODAD3 TUBB2B TTLL3 TSPEAR PCARE GPR20 CIBAR1 ODF1 TTF2 STK11 DNAH11 PCDHGA6 ULK4 BAG3 CTDSP1 CAPSL THOP1 PFN1 ROPN1 MIB1 SAXO2 TEX26 ST6GAL1 DNAJC12 NHERF1 YWHAQ CTSZ ZNF423 TPI1 STK38L MAS1 PTPDC1 HMGB2 GNAT2 DZANK1 GSN ADAMTS9 SCCPDH HERC2 ACLY FAIM GOLGB1 CEP43 DNHD1 CST11 BBS10 CCDC17 RAPSN DRG2 HABP2 MYH10 TTLL11 EXOC6B GAPDH LRRC34 GSK3B ANXA3 LRRC51 CHD7 TRAF5 TTLL9 FLCN SERBP1 TP73 RFC4 HIF1A ENKD1 CBY1 CCT4 GLIPR2 TXNDC9 ATG12 HHIP PKHD1 PEBP1 GLRX3 ATG7 WRAP53 PQBP1 EIF4A1 TRIM32 DNAH6 HSD17B12 DNAH12 EEF1G RRP7A TUBB4A ACTL7A BLOC1S2 FAM161A PNPLA4 OPN1MW RP1 TPRA1 AGR3 KIFAP3 BTF3 PEX6 ATP6V1A HOATZ ECRG4 SLC44A1 CEP97 RGS9BP SNCG CD82 YPEL1 SPATA7 RPL7 DYNC1LI1 LRRK2 GALNT11 PNKP HNRNPLL CSNK1E NUCLEOLIN MAP1S CES1 ELMOD2 CDV3 SPATA18 CFAP263 VIM DYRK2 DPH2 EMC3 CILK1 C16orf46 ACTN1 MCHR1 P4HB KIF11 GUCA1C LRRC43 PTPN11 TMEM43 KCNJ13 TSSK1B HAVCR1 TAFAZZIN KIF19 KIF5B OSBPL1A RAB28 PRPF8 CNOT10 PABPC1 RPS12 TEKT2 INTU RACK1 PSMB5 CIMIP2C INHA RBKS NGFR MORN5 PFN2 LCP1 POC1A BLNK PPP1R42 DSG2 CDC27 CENPF APMAP TCTN1 CIMIP6 PRKAR1B ATP2B4 CDK20 SLC26A3 GRK2 NME8 COPS8 NME3 ODF2L GET1 VDAC3 CPLANE2 TMEM237 CEP126 IRS1 WDR1 LAMA5 BPIFA1 NUDCD3 ANO2 NEK3 TMEM80 CATSPER2 CLDN2 DNAH9 RPL10A FNBP1L IDE DRC3 ATP8A1 SEC23IP NCK2 DNAJB6 MYCBP2 C6orf118 PPP1R14C LMO1 LZIC SNAP29 CCNO G6PD PFKP BAG6 NDUFS1 DNAAF1 CCDC61 IFT52 HSPA1B ANXA11 TCEA2 ELAPOR1 RAB7A USP36 SPAG16 CFAP65 RSPH10B2 ARL2BP SAV1 PAICS TEKT4 CSPP1 TBC1D31 HSPA9 AQP5 CAPS PDZD7 PIGK PPP5C XPNPEP3 CFAP47 HAUS8 GLIS3 RFX7 CCDC63 SPACA9 HSPD1 PTPRQ DNAI3 PIP RGS22 RABEP2 KCNMB2 MAP9 LUZP1 AK8 B9D1 TIGAR PRICKLE3 GNA11 ADH5 NUP214 PROSER3 TSGA10 DNALI1 RBM3 SRGAP3 ARHGEF18 BBS1 FAM149B1 EEF2 CAV1 STUB1 TTC6 PA2G4 CTNNAL1 ARFGEF2 TSNAXIP1 ARF6 CNTRL GNAL DHX36 ATP6V1C1 EXOC5 FEZ1 WDR62 TUBGCP2 SPTLC1 ANXA4 PDE4C WDR38 HSPA4 CD55 RPS13 CRMP1 NUMB NUBP1 TUBA1C CFAP77 WASF1 RAD23A ECPAS DNAI1 CCDC15 PARP2 CRABP1 INPP5E AKNA ACADSB EPB41L3 TMEM107 ROPN1B EIF5B CFAP46 LRRC59 EZR ELMOD3 LRRC8B JAZF1 CFAP99 CFAP92 RUVBL1 KIF17 ZAP70 MAPKAPK5 PAXIP1 CCDC60 TSC22D4 DCDC2 RPSA OFD1 PCM1 AJAP1 MYO15A ONECUT1 CSNK1G1 ELOVL4 PSMA7 ABITRAM GPSM2 PRR29 RAB15 MTOR LRRC20 PABPC1L ARMC3 RIBC2 STRC MS4A5 SAXO6 GPR22 EIF4G1 IFT57 HAP1 CAPN2 LRRC45 SNX10 NRDC G3BP1 RRP12 OPN1SW ADAMTS20 CFAP54 HAUS1 GUCA1B STIL ODAD4 SPAG4 KIF6 DNMBP ADAMTS8 DRC4 ATR UBR4 IDI1 YAP1 CNTROB RPL4 KIF3B CCT8 TBCCD1 PDE6G MXI1 CETN2 SPATA13 CUL1 RNF26 EPS15 SLK HYLS1 KLC1 AKAP3 CCDC183 MAK SEC23A PYCR3 USP21 ANLN TULP1 SAXO4 PACSIN1 GIT1 PARD6A HACD3 NOAZFP CIAPIN1 SUGP2 PARD3 SORBS3 MYO7A SLIRP PLK1 PPP1R16A POC1B MAP2 PSMD3 MCM4 TAS2R4 TMED7 GMPR LAP3 RANGAP1 TULP3 PSKH1 MAD2L1 CCDC180 ANO1 NR1H4 CATSPER3 AKAP9 RIBC1 SPA17 PDAP1 RGS14 LIMK2 CCDC50 LGALS3 RILP VPS37B ANP32E MTCL1 SNX9 ABCG2 KIF9 RSPH6A LRRC72 CIB2 DISC1 STK39 MROH2B YTHDF3 ALDOC HAUS6 TEKT3 USH1G LIN54 ULK3 WNK1 CFAP36 HTR1B GRXCR1 FOXA2 SUSD2 FOXN4 CFAP45 SEPTIN11 TMEM177 SEC23B PRKAR2B KATNAL1 STOML2 CEP72 SSX2IP CFAP57 ATG14 HNRNPK XPO1 HAUS2 SMAD2 ISYNA1 KARS1 CCDC33 KTN1 SLC25A31 BIRC5 AKAP7 SLC39A10 SHROOM3 HSPH1 PPP1CC LIMA1 EML1 EHD3 PGK1 ATF3 BKGD GPBAR1 CNGA2 CHCHD2 CNGB1 ZSCAN18 CNGA3 UBE2B TCP11 NIN CFAP410 POMGNT1 CFAP299 TRAPPC3 PTPN13 CSNK2A1 DYNLT2B PRDX1 ETFA IFT80 USP33 MT3 MAPK15 EFHC2 GLUL RP2 CASK PTK7 SRA1 COQ10A PIBF1 RILPL2 TUB RAB34 GRK1 NOTO EPB41 RRAD KIF14 GPR161 RITA1 CELSR3 CLIC6 HSPA4L CFAP44 CSNK1D XPO7 PPP2R1B ETFB CDH23 ARHGAP5 SARS1 SEPTIN9 DDX5 CATSPERZ RAB29 PHTF1 CD99L2 MZT2A RARS1 LRRC8E TTC21A IFT56 WDR35 UBA52 NBEA H2BC15 KPNB1 KIAA0319 ABRAXAS2 PLCB4 CCDC14 HSP90AA1 MCIDAS VPS35 FBF1 CEP83 LRGUK FKBP8 FOCAD LCP2 NCALD SIRT2 PTCH1 IPO7 BEST2 ACTR3 SYNCRIP CEP78 CC2D2A IQCK DYRK3 GSTO1 CDH16 ERICH5 PRKAR2A CRIP1 CRHR2 LRRC71 NPHP3 OPN4 TPD52 PPIL6 RAB17 PCNT GALR2 RCAN2 TAPT1 DHX30 MYO1C HSD11B1 CCT3 MYRIP GOLGA5 MPC2 CCDC191 ANXA1 COMT SENP3 AKT1 CDS1 DNAH2 PTGES3 SPAG17 CCDC77 RCSD1 ODAD1 IFIT1 FAM216B GMPPB DYNC1H1 LRP3 ACAT1 RTCB WDR3 DRC2 LRRC18 GDF5 MKKS ANKS3 TUBB3 PDHB CNRIP1 MYB GBF1 HDAC6 LSM2 ADPGK ABCA4 RUSF1 NUP98 SPMIP6 FAAH PDLIM5 ANK3 PRSS16 DRG1 RTN4 CBL PKHD1L1 CCDC66 KIAA1549 GPSM1 TGFBR1 MX1 USH1C ZC2HC1A CFAP251 GNB1 KCNJ16 WDR47 TCP1 SEPTIN7 TMEM70 DZIP1 ACADM PPARA FUZ MINDY4 TMEM216 PARVA ARL6 UQCRFS1 IFT122 MMAB DNAH10 CFAP126 RBM20 CFAP73 GAS2L2 RNF38 PSPH WBP2NL SGPP1 WDPCP RRAS SPAG1 CEP120 MECR USH2A GSK3A ARL3 DNAAF8 KCNJ10 ARL2 YWHAG MYOC HGS PLCE1 SH3GL1 PHYHD1 CFAP53 TUBD1 APP PKD2L1 IFT70B GPR157 MPHOSPH9 LSM5 ASNS POMK DNAAF6 RAN AVIL CEP76 PIAS2 PIK3CG CSNK1A1 KDM1A SEC24B PPP1R36 RETREG1 BBS12 DRC9 CCDC181 JHY ADAMTS16 DNM2 SUMF2 HSPA2 PROM1 CABYR LCA5 HAUS4 CTXN1 TBCE E2F4 EFCAB10 DNAL1 ENAH SCRN3 TTLL4 CYFIP2 KCNH3 TRRAP ZMYND10 GUCY2F KCNF1 NPY5R FIGNL1 CFAP300 LRRC40 AXL CKAP2 ATP4A LYZL4 PDE1C MIPEP SF3A1 GCN1 CDKL5 FSD1 RILPL1 ARL13B CHMP4B PRKAR1A MARCHF7 VMO1 DNAH17 KIF13B DYNC1LI2 NUP85 WDR6 TPP2 BBS2 CEP250 WDR19 CFAP161 CNP CLCN4 DMD GOLGA3 MAP4 VPS4A DNAAF5 TRIP11 GOSR2 CCNQ ADSS2 OSBPL3 QRFPR FANK1 PRICKLE2 H2BC5 ATP6V1B1 SUCLG1 EPS8L2 PRPF38A PLSCR1 ARMC9 CUL2 MORN3 ANAPC2 TUBB2A TACR2 DCTN1 SEC22B QDPR RPS19 WDR44 EIF2A RSPH10B NPHP1 DNAI2 SDCCAG8 IFT46 RPL27 KISS1R HSPB1 RAB21 SEPTIN6 ARIH1 FLACC1 KIF27 DRC1 RRM1 GART CEP295NL ATP2A2 EPB41L2 DRC8 AGBL4 CTTN CEP290 GLB1L2 TMEM67 CCDC28B NR1D1 RAB11FIP3 ZBBX TMX2 BBS7 CATSPER1 HUWE1 RAB11B LDHC CEP152 AK1 HAUS7 BRCA1 MYH9 SGPL1 CCDC74A RABL2A DNAAF3 ADCY3 RSPH3 H2AC18 PALLD FBXO15 ACACA PRICKLE1 GCDH PPEF2 ALMS1 PSMC5 SYNE1 NUP205 DYNLT1 DDX59 UGDH CEP19 BBIP1 CCDC68 CDK10 STRADB SMAD3 SEPTIN2 CRYAB KLHDC9 H2BC10 TOM1 CERKL MAGI2 SEC63 RIPK1 IMMT AIPL1 RPL35 KCTD17 ACOT9 NAXE DIO1 PCDHB15 HSPA1L CFL1 GORAB CTNNA1 LRP2 RSPH4A TTLL1 DNAAF10 LRRK1 HSD17B4 GLG1 STIP1 RAB11A TTLL6 LRRC73 CATSPERG PPP2R3C KIF5C YWHAE COPB2 TRIM59 TACR3 NEDD1 PSEN2 DNAH8 XIAP SRRT CEP135 LRWD1 RBX1 PIERCE1 IPO5 PLA2G3 SUFU SSTR3 CFAP276 IQCB1 PDC USP8 PPP1R2 ROM1 DNAL4 CLBA1 CIP2A SPATC1 MACF1 TBX1 CLRN1 WHRN PPM1E CDK5RAP2 GPX4 RAB1B NEK4 DDX21 OR51M1 TXNDC15 OPRL1 DIAPH1 CISD3 TUBA4A SCNN1A SHANK2 CCDC89 KIZ CDC42 CSTF3 DYNLRB2 GUCY2D SSNA1 CATSPER4 CCDC13 GPI PRIM2 CCHCR1 ORC1 NEK1 NME5 TUBB6 EGFR CIMAP3 SNAP25 CBX5 ZMYND12 YIF1B RPL12 PTGS1 TBC1D7 SLC26A6 DRD5 MLEC CAMK2A DUSP14 TTLL5 GNAI2 AGBL2 UNC119B ENPP5 SELENBP1 PRDX5 CDHR1 MAPK1 MTHFD1 FAHD1 CHP1 SLC4A1 ERBIN HSP90B1 LCAT CCP110 CORO1B PGK2 AP2B1 TCTN2 PSMD2 CPD APOBEC4 SPTBN5 SLC9B2 HYDIN STAT3 PGD GRK7 TCHP PDE4B DCXR MAPK3 DPCD EFCAB7 PAFAH1B1 TUBB TMEM232 NEK8 BBS9 CCDC34 ENKUR MAP7D1 STPG2 KIF2A TSC1 ACTC1 KCTD10 IFT88 RSPH1 TRPV4 CYRIB RPL9 DLEC1 NEK10 TBC1D30 DVL3 TOX3 NRXN1 LRRC56 HADH RABL2B DDX1 MRPL4 RABGAP1L RSPH9 PAWR VCL MORN2 PTGER4 KNCN NEURL1 AHI1 GFY GSTM3 EXOC6 WBP2 CEP55 TMC5 CDKN1B MOK TRAPPC9 CNGA4 ANXA7 GUCY1A2 MAP2K1 TXNL1 GPR83 EXOC4 HAUS3 EEF1B2 CRB3 TTK RGS9 CLXN RPGRIP1L SLC2A1 NUTF2 CYB5D1 HSPBP1 EFTUD2 ALDH18A1 DNAH3 TOGARAM2 SPAST NUF2 SNRNP200 SPATA17 SQSTM1 UNC119 ODAD2 CFAP58 ARF4 PROM2 ZFP36L1 GABARAP PDE6B IFT74 TUBG1 MAP1LC3A IFT54 PAM DYNLL2 FAM114A2 DYNLRB1 PHGDH SPICE1 PSMD5 EIF4H DNAH7 FHDC1 TMEM231 RPS9 CATIP ADCY10 ACTB STK3 CFAP119 CFAP20 EFHC1 CACNA1C HYAL3 CCR6 EVI5L ANKRD42 IMPDH2 LPP FAM81A PIH1D2 CYP2F1 RAB8A TACC1 CATSPERD KIFC1 DAB2IP GNB5 AMBRA1 RGS3 CAPS2 CEP57 LRP2BP CD81 SPART TBC1D32 FAM229B PFKM VPS37C SLCO4C1 CCDC112 AKAP4 FMO5 CUL7 MOS TTC23 EPS15L1 CCT2 DNAJB13 ANKS6 ENO2 VANGL2 ASAP1 TCTN3 EIF2D CDK1 DRC7 DLD ABLIM3 NOTCH4 FSIP1 CIMIP1 PIK3C2A MLF1 PODXL RPS14 CETN1 SREBF1 VHL TULP4 DNAH1 TTLL8 SUB1 TKT CCDC74B ZC2HC1C ACTR1B EDC4 USP2 SEPTIN4 KIAA0586 OSR1 ENTR1 CPAP CABS1 TUBE1 PPP2CA CKAP5 SCAPER CDC20 NOTCH1 STX8 WDR5 PPM1L SORD PSEN1 ZNF365 NUP93 PPP6R3 CAD SLC22A4 CSTPP1 ACE2 TSG101 ABCC4 NDC80 TEKT1 TUBB4B LRRC23 TPPP3 CCT7 UBXN10 DNAI4 SLC2A2 DAAM1 PSMA6 GGT7 TACC2 RAB11FIP4 VAPB OXCT2 ARHGAP36 SALL1 PSMC2 CFAP61 FBXW9 PRKAG2 GPD2 GDI2 UBR5 TBCC KIF3C CLGN NDUFA10 TSFM DDAH1 ATG16L1 C1orf53 CLPX DRC5 GLI3 AFG3L2 KIF1B TF CFAP97 CTNNB1 PHB1 PSMD11 PPID PLPP3 SHH NPHP4 INVS CEP89 KATNIP CEP63 DLG5 PHLPP2 PPP2CB UBA6 SLC75A1 LMAN1 OSCP1 ABHD2 POLA2 RACGAP1 KIAA1217 CCDC146 RAB18 PSMC1 CFAP206 SPAG6 C2CD3 NT5C2 CHD5 EFCAB6 B9D2 TMEM17 EIF2S2 INPP5B SLC2A13 KATNAL2 SKA3 RALGAPA1 AK2 CFAP90 CD9 DMAC2L FASN CAPZA1 ALS2 ADGRV1 SRI ATG5 ALDH1A1 PKM TRAPPC10 UBE4B CFAP100 PAK2 C7orf57 SIAH2 TGFB1 IGF1 CBS DNAAF19 ANKRD26 RAB3IL1 VPS45 CELSR2 CCT5 TAF15 CEP104 NUDC RTTN KIAA0753 CEMIP2 FSTL1 TOGARAM1 NME1 QRSL1 EBNA1BP2 DNAAF4 GARS1 ASPH WDR54 SLC9C1 ANXA5 FXYD5 GET3 CRX IFT172 POR CTNND1 YWHAZ GPC1 PTPN23 GSTA2 OPN1LW MAPT DRD1 SLC12A2 NT5C3A PSRC1 FBXL13 ABCE1 GMNC PSME1 GRK4 TUBA3D LYZ TNPO1 SLC9B1 CALU NUP35 MARK4 KIF3A ATP8A2 LAMB1 MTTP HNF1A VWA3B PTP4A1 DZIP1L MACROH2A1 RHO HTR6 TPGS1 PRPF6 ORC2 PKD1 TUBGCP6 TPPP2 MEIG1 RPLP2 HADHA PRPF31 JPT2 PCGF5 DNAI7 PRDX3 DNAAF11 TTC21B PCDH15 CCDC81 EIF2S1 NEURL4 ELP4 TP53BP1 AK5 RAB27A GSTP1 TBX3 RFX4 PRKCB PLEKHB1 NFE2L2 PBK CSE1L GSTA1 GNB1L CFAP43 TTC17 ONECUT2 NINL CDC14A RFX3 PRKAB2 PTPRK STOX1 GOLGA2 MKS1 CFAP70 IQCE DRC11 CHD6 TENT5C KDM3A MDH1B CIBAR2 ARMC2 ABLIM1 TUBA3E CDHR3 TOM1L2 SYNE2 CATSPERE PPP2R1A IGBP1 GPR173 MAPRE3 NCLN SMC3 NUDCD1 CAPG RPS7 TEKT5 CEP95 OGG1 KCNQ1 EZH2 N4BP1 MID1 DDX6 CAT CEP128 ZNRD2 TAS2R46 LRRC46 TOPORS SCLT1 AWAT1 MAP1B MAPRE2 JADE1 ABCA13 RAB23 NME7 RUVBL2 LASP1 RAB10 WNK4 DHX40 SLC12A8 USP39 PRDX4 PRAF2 RPL18 NAPEPLD LPAR3 DEFB1 MACIR PRCD KRI1 UBC RNF34 TAS2R43 KCNAB2 KIF24 RPGR MAN1C1 RFX2 DRD2 SH3GLB1 RAB36 H2BC4 DCTN2 PIK3AP1 CNGA1 HIPK1 RAPGEF3 WWTR1 TGFBR2 HARS1 TRANK1 RPGRIP1 CDKN1A TM9SF3 CRYL1 MYCBP TRIM3 DIXDC1 ANKMY2 FOXP1 OPN3
